Paper: PMC8803135
Source: Rummagene, which extracts columns of genes from supplementary tables. Genes are given as human symbols even where the study used another organism, and not in the table's order.

Column: fcell-09-736649.nxml--Gene
Caption: MAL2GAPDHCDH1CDH2VIM
Genes (5): CDH2, VIM, GAPDH, CDH1, MAL2
